Gene lists read by software from the paper's tables and supplementary files (Rummagene). Names were converted to human gene symbols, whatever the organism studied; row order is not kept.

Genes (13): CCL2 CD36 DKK2 FABP4 FAS GAPDH IFNA1 IL6 PPARA PRRT2 TLR2 TLR4 TNF
Column: ECAM2014-718379.nxml--Gene_description

Paper: PMC4003760
